Paper: PMC11403673
Source: Rummagene, which extracts columns of genes from supplementary tables. Genes are given as human symbols even where the study used another organism, and not in the table's order.

Column: jm4c00577_si_002.xlsx-MDA-MB-468-Gene_names
Genes (2494): AP1G1 ELOB PLOD3 PITHD1 RRP12 CDK4 BICD2 YBX2 CPSF1 ACIN1 TBCD HNRNPDL AIP MRPL44 HK2 THEM6 FRMD8 NUP155 OS9 DST PDCD2L MAT2A CARHSP1 PLCG1 RPS13 PRDX5 ATP5IF1 FAM120A PICALM CIRBP CNOT12 BRIX1 SACK1D TRAM1 DHX16 CSDE1 IQGAP1 KYNU SNX18 SMTN RIC8A DNAAF5 PSMA6 ACAD9 ARFGAP1 CPOX DOP1B DDX17 LRBA PPP4R2 NUP153 TNS3 DNAJA2 HNRNPH1 HP1BP3 WDR6 ESYT1 CPT1A VAMP2 ATP6V1H CARM1 FKBP5 SCRN1 KPNA2 EIF2A VPS18 MYO6 ATP6V1B2 H1-4 OCIAD1 SFXN1 HTATSF1 PIP4K2A CHMP4C LSM12 SUPT16H GAK COTL1 UNC13D UGDH ALDH1B1 PTRHD1 NOTCH3 GMPPB HSPA4 EIF4A1 PARD3 HERC4 NDC80 TAB1 SSRP1 WRNIP1 RRBP1 SND1 PSMC2 DDX41 MAP2K2 TIGAR CHTF18 ARPC3 RPL10A MEAF6 TANC1 RPS19 DDX21 TXLNG DTWD2 RTCB COPS3 LSM8 TXLNA CCDC12 MRPL2 PYM1 GART PEX19 CAPNS1 PRKCI TYSND1 AJUBA MACROD1 NDUFB6 DRG1 SACK1H CYCS ARHGAP1 OCIAD2 IAH1 NIPSNAP2 ARPC5 DCTN4 ADAM9 COX7C ERH USP19 RPA1 EPPK1 RPL21 RFC2 CFAP298 CPA4 OPA1 TRIM29 DDX46 SRSF10 TP53BP1 RPL27 PM20D2 IMPA1 KIAA1671 ANP32E SNIP1 SRSF8 TOR1AIP1 PSMA7 YES1 C1orf122 BOP1 PPP1R18 CLPX CAPZB ZBTB7B SF3B2 PPIL4 EIF6 LTV1 RBBP6 ERCC3 PGM2 COPB2 DDX39A SART1 DNASE2 VAPA ME2 CALML5 PTMS HNRNPAB XRCC6 PPDPF MCCC2 RPS6KA1 IGF2BP2 STOML2 TUFM GOPC ACAA2 GNAI3 BAIAP2L1 ZC3H15 PSPC1 RPS5 COX4I1 STIL PCNT KPNA1 ABLIM1 HNRNPA3 ACADVL AK1 CAND1 CAT ACTN1 LAMTOR5 RBM39 NHERF1 TPD52L1 GTF2E1 HMGB2 SDSL STRN3 RAB13 SMARCA4 KIAA1217 MRPL28 AKR1B1 ARMC8 TUBB8 RBM10 SRRM1 C9orf40 C12orf43 RPSA IPO9 MEPCE TJP2 ZC3HAV1 KRT18 SAFB OGT PSMG3 M6PR ABCF2 APPL1 BAG2 GNS DHCR7 BCAP31 RABL6 OCLN ARHGDIA STEEP1 HNRNPL ALDH18A1 MTREX ITGB5 EXOSC3 XRN2 THOP1 PGM1 KIF11 UBE2K CRIPT CLUH LMNB1 UBTF HSPA5 COX6B1 HSPE1 GPS1 CWF19L1 EEFSEC PARP1 SLC25A5 CDK5RAP3 BSDC1 PSMD1 GNG12 FRA10AC1 PSMD7 TIPRL EIF1 AP1B1 S100A16 OPTN ATL3 STMN1 REXO4 LRRC40 ZNRD2 TBCA GTF2F2 PAF1 MYBBP1A PPP1R14C MYH14 CMAS SRPK2 SNAP23 AKR1C2 BCAS2 NUP160 EXOSC4 GALE RPRD1B ANLN RPS14 SCFD1 CUL1 RAPH1 HNRNPD WWP2 SHTN1 CENPF EIF4H MTDH ARID1A FKBP15 ANXA7 TBC1D15 NDUFB11 GNAS MVD ALDH16A1 PSMD5 GNL1 CSTF1 ERO1A AHR HLA-B MUC1 PNKP TYMS HIP1R SPTAN1 NOP58 PSMD8 IPO4 UBA5 ARG2 PCNA ACBD5 JAK1 SBDS TPM1 NUP107 SH3GL1 NFKBIE RING1 GPKOW SEC23IP CCS TRAP1 PDHA1 S100A8 COPS8 DUSP12 NANS COMT EIF3E CCT2 GAPDH GSTK1 PRKACB COX20 UBA1 POLDIP3 RDX SETD3 HMGA1 SMCHD1 CCN1 RAB6A UBE2O SF3A1 RPS10 SQSTM1 RO60 PRPSAP2 ENDOD1 RPN1 ECHDC1 ITGB1 CEP192 ATP6V1G1 SNX9 ACTR1A INTS7 CALU SLC34A3 NUP50 PLIN3 MSTO1 MRPL55 PPP1R8 SRP68 WWOX TATDN1 EIF4B VAMP3 UBAP1 CLNS1A URI1 MACROH2A1 MIA2 C9orf78 AP3D1 SNX4 CIAO1 NMD3 LPP STX6 MIS18A CACYBP GSTO1 SEC22B TAF15 NDRG3 SEC23A H1-2 SCO2 RPS24 PRDX2 MARCKS NUDC TWF1 OGA KPNA6 TALDO1 EXOC8 UTRN CD59 ZNF185 STXBP2 BLOC1S3 LRRFIP1 MAP4 MANF HNRNPA1 CSE1L DDX20 SNAP29 PPIG APP FKBP3 DDX54 ACADM PFKFB2 CTNNBL1 FAM114A2 DFFA ADK RPL3 POLR2A ESD RANGAP1 ATP5F1E HNRNPUL1 TRIP10 HDDC2 CNN2 SRSF9 SON FKBP8 TBC1D5 SSB SHCBP1 RPS15A ARL14EP UFL1 MAPK1 DHPS KHDRBS1 DIAPH1 USP7 SMC3 RPL34 BCL10 PPP1R7 RHOA GFPT1 TPR NSF MOV10 NSUN2 PPP3CA PARP4 CDK5 ERP29 TPBG NDUFS7 IGF2BP3 TBC1D2 BSG GSS SP6 APIP PNN SAPCD2 POLR2B RARS1 IDI1 EIF3M LETM1 CLIP2 RNH1 RBM4 SFN PAK4 UBQLN1 PSMA3 ACTR2 TK1 PARK7 EIF1AD TRMT1 GCLM INTS3 MID1 ASRGL1 VPS11 YWHAG STIP1 EPS8L2 PPP5C CRTC2 MYL6 HNRNPU PCNP YME1L1 ERCC6L SMC4 RSBN1 FUBP1 RAD21 VPS26B MVP DNAJB1 RECQL MGP LARP7 SMC6 RPP30 SUPV3L1 IREB2 GFER PSIP1 GGA1 ARL6IP4 PRMT1 GFM1 ACTL6A HNRNPK ZCCHC8 HINT1 RIOK3 RPL10 AKR1C1 IFRD1 KIAA1191 DDX42 DTNBP1 AGL NEU1 CTSD LYAR YWHAQ MRPS10 PRMT3 PTPRK ARL1 CORO1B STAT3 ADAR SIRT5 CGN RBM15 F3 HNRNPC DNM2 LDHB EHD1 STRAP XAB2 EXD2 MORF4L2 TOMM70 PPIF DPP9 MID1IP1 PES1 POR HNRNPR TIMM8A LMBRD1 PTDSS2 PDLIM2 NAV1 PFKP PSMD11 ATP13A1 LAMP1 RPA3 IKBKG HAT1 PC TJP1 MTOR PFDN6 CMC2 HDLBP LRPPRC MAGED2 NDUFS8 ABI1 PPP6R1 STK24 TARS2 TACC3 MAPK3 BPNT1 PAPSS2 SPDL1 HMCES ATP6V1B1 ATP6V1C1 ANKS1A PQBP1 RELA DDX28 PELP1 PPFIBP1 SLC25A3 NMT1 GTSE1 IDH1 PRRC2C ARGLU1 RAD50 IDH2 PITPNB GAN PEBP1 CPSF6 AARS1 MTHFD2 CUL4B SWAP70 CBX5 KIF13B TIMM44 SERPINB1 SLC4A1AP SDF2 NUBP1 HGH1 CTNND1 PAFAH1B2 NAPA PSMD14 HIP1 MMUT MPG GCLC PSPH GYS1 LSR QPRT RNGTT PDIA3 ETFB DCTPP1 DDX50 REPS1 PSMA4 MAP2K1 CHERP PFN1 C1QBP BANF1 ABCE1 MAPKAPK2 CLINT1 GMIP RPL35A ZC3H14 KMT2B HSPB1 LEMD3 YAP1 PAK2 PFDN2 ATG9A STK10 AZGP1 FHOD1 BCAM STX4 MIOS NELFE CDV3 SHMT1 MYH9 WDR13 AP1S1 ANKHD1 MAX RAB14 MCM2 SRI CUL2 SMU1 EHMT1 PDS5A CDC123 PKN2 GPNMB EIF2S2 B2M CHMP5 EEF1B2 PALLD TOMM34 PPME1 POLD1 GOLGA5 ATP2A2 LRRC47 NOP10 TBK1 RPS3 HECTD3 PPP2R2A SPAST RPL22 CSTF3 EEF1D TIMCC RAP1GDS1 HUWE1 FN3KRP WARS1 PML TMEM123 RTCA PSAT1 PRDX1 MYO18A E2F4 UBAP2 RPS7 SH3BGRL3 ADSS2 KLC1 SLC20A2 RABL3 SLC12A9 SNTB2 VPS13B UBLCP1 TSR2 PRR36 BUB3 BMS1 ZNHIT2 PALM2AKAP2 RPL22L1 NEDD4L NHSL1 CFDP1 PDCD6 RAB8A HNRNPF MAPRE1 RAB3GAP1 PSMA1 HMMR PPP2R1A METAP2 DDX51 RAN TRIM25 QTRT1 FAU FASN CHMP2B MDC1 PREP EIF3L TBCE LGALS8 SRSF1 MRPS30 TTN SPAG5 WBP11 PSMG2 UBAP2L HGS ROCK2 MARK3 HCFC1 KIDINS220 TUBGCP2 EIF3I YLPM1 RPS20 ISYNA1 NFKBIB PKP3 ACTR3 UBR5 MSH2 NOLC1 UMPS C19orf25 SNRPD2 RBM25 PXDN LARS1 TACC2 AACS PRDX4 CCDC124 MFSD6 DNAJA1 RPS17 AKAP8L ARLN COPZ1 PSMD6 GIGYF2 NTMT1 CDC73 UBE2C UPF3B DYNC1LI1 RPL7 PDCD5 DDX6 UQCRH GATC HDHD3 HINT2 RAB1A CRTC1 MIF SF3B1 NASP HSPH1 DHCR24 NSFL1C RNPS1 TIMELESS AKAP8 AKAP13 EIF2AK2 NUDCD1 CAAP1 XPO1 GBF1 ATP6V1E1 RPL38 CASP8 CAPN2 ASS1 RAB21 MAGOH PTPN11 TIMM29 MRPS18B RPS29 CHCHD2 RPLP1 DHX36 WDR5 PRAG1 GBE1 FEN1 ACOT13 EEA1 EIF3B ALDH5A1 SF3B6 TOMM22 SCAF1 LAMB1 SMC2 SLC7A5 CRK OLA1 SRSF7 PFDN1 ZMYND8 ACTG1 OAT NPM1 YWHAZ RRM2 ICAM1 MYOF SNRNP40 TPM3 HSPBP1 RPS12 DOCK9 SUCLG1 SH3BP1 CAPS FDFT1 NDRG1 HSPE1-MOB4 PSMC6 KRR1 GPR107 MPHOSPH10 SPAG9 ENY2 TARS1 LIG3 LDHA MKI67 RHOG PSMD4 IVD BLMH RALY CSNK2A2 EIF2B4 CMPK1 SMARCA5 REXO2 MRPL17 HCCS CHCHD6 SOWAHC NENF USP16 RAVER1 TIMM50 RSL1D1 ATIC SLC4A7 CDC42EP4 LMO7 PGAM5 DPF2 RBM17 BRAT1 AP2A2 SUOX ATG4B ECI2 ARK2N EPCAM CNN3 RPL4 CLIC1 CSRP1 SLIRP ERC1 YBX1 ABTB2 MRE11 PRCC CBR1 LANCL2 ARHGEF18 CAPZA2 DYNC1LI2 GRN LMNB2 TUBA1C BLOC1S2 MRPL4 CAP2 TRMT1L TRIM56 PLEKHF2 TMEM109 COPE PRDX6 PRDX3 TSG101 DOHH COA6 CKS2 MYO1E HSPA9 CHCHD3 S100A11 ACSL3 EPS15 CLIC4 CIB1 PSMB3 CNDP2 BLVRA SERBP1 RNF40 DBI ASNS GLS PRMT5 TACSTD2 ETFA ATXN2L LSM7 PSMD9 RPL13A RPL27A CKAP4 AP1S2 VDAC3 PRKAR2A OTUD4 RCC1 PSMB7 EIF4EBP1 WASF2 TOP2A KTN1 RPL19 PHIP APEX1 VAT1 GLUL WTAP GNL3 SLC9A7 SPAG1 UBQLN2 TMED10 NAMPT WDR74 LRTM3 SNRNP200 CARMIL1 FLII HOMER3 MPRIP VPS33B EXOSC10 YIPF5 PVR GRSF1 SRP9 THBS1 MBLAC1 PTMA ALKBH4 ALDOA DNAJC21 NAXE TXNDC5 TAX1BP3 CHCHD5 ATP5F1A EIF2B5 SPTBN2 SNRPD1 ADRM1 CRNKL1 EIF4A2 ATP6V1A NOC4L ALKBH5 GNG5 TSN OBSL1 ATP1B3 SCAF8 COPB1 IRGQ RAB3GAP2 SNX3 PLIN4 TRAPPC14 PAICS SPTBN1 SNW1 UTP18 NHP2 HSPD1 PACSIN3 CCDC22 GPD2 PAFAH1B3 DSG2 CARS1 BYSL CNPY2 NUBP2 NAP1L4 SEC61G SET BTF3L4 CAPN1 GNB2 RPS28 APOL2 PTBP3 CCDC50 LARP4 TIA1 DHX9 RPL23 SGTA SUCLG2 PSMD13 SRP72 TSLIG3B AP1M1 NHERF2 FOXO3 PRPF6 EIF2B2 UBE2M PAFAH1B1 CCDC86 NUDT5 MYCBP RAB4A IST1 CYP1B1 VCL MCM6 ZPR1 C1orf174 IQSEC2 CDKN2AIP RAB7A RHOB MCM4 ANK3 FARSA ATAD1 UROD ATP5F1B BAG3 LSM3 RAB2A SUPT6H PSMG4 CASP14 CAPZA1 PPCS FCHO2 UBXN6 S100A14 AFG2A YWHAE TSPYL5 GID8 KGD4 WDR26 TRA2B GMPPA DNM1L SUSD2 BCL9L CLTB UPP1 RPL12 WDR44 STX7 NVL NDE1 PPP1CA FDPS MIPEP TBL3 RPLP2 RPS15 NADK2 NCBP2 PPIH HARS1 PPT1 GET4 TCEAL1 GCC2 C1orf198 DYNLL1 RNF114 SEC61B TTC5 ALDH4A1 EIF3D COX7A2 GFUS GAB2 PCK2 CRABP2 PDK3 PFDN4 GLG1 GIPC1 ARFGAP2 MEMO1 MAP1S NSA2 ZYX PRKAR1A HADHA PRPF40A SNX27 G6PD BAZ1B TES PELO TRIP12 KLC2 RAB5C PIK3CB LXN SPC24 SQOR COX5B MRPL27 VBP1 PRPF19 CREBBP NAGK FBLIM1 TFRC ZC3H18 HOOK2 MCM3 PRPS1 DNTTIP2 SNX17 RMP64 EDF1 TMSB10 RNF2 PHF6 TAB2 LARP1 BAD FLVCR1 NCOA7 AHCYL1 PSMB5 SMARCE1 NAA50 SNRPE GRPEL1 RRP9 TPD52L2 WDR1 METAP1 VPS51 FSCN1 NUP35 CASP7 ISY1 LSM2 PPP1CB FMR1 DDR1 HLA-C SAE1 MT2A FKBP4 GATAD2B GALK1 PXN LEO1 PRRC2A RNASEH2A TOP1 TP53I11 GLRX3 ALDH9A1 APEH PEG10 PABPC1 PSMC1 RPS3A SSR4 NUCKS1 DNAJC9 NUP62 FDX2 INPPL1 SUMF2 TLN1 NDFIP2 COPG1 NUFIP2 TNPO1 GRWD1 SPINT2 COLGALT1 CC2D1A RPL18A RUFY1 VPS29 CKS1B OTUB1 P3H1 PDLIM1 HEXIM1 GMFB ATP5F1D BCKDHA UCK2 SMIM13 SRP54 RPL7A MVK PSMB1 EBNA1BP2 CEBPZ RNF213 HSPA2 LRATD2 FH OSGEP SF3B5 NRBP1 EIF2B3 GSR SRP14 KANK2 NAA15 PGLS HNRNPM TMSB4X SDF4 LIN7C PHF5A RPL5 CANX IFI35 GRHPR COG4 STK26 HSP90B1 PFDN5 DNPEP SPCS2 CAP1 SIRAL1 RACK1 FTH1 BRK1 G3BP2 PTGFRN H1-5 ACOT9 ATP5F1C CYC1 ZMYM3 ENO1 CNBP VDAC1 STRN4 PPP1R12A NCAPG SRPRB SNX5 DCK PDXDC1 DCPS RPS21 BCLAF1 ZRANB2 NT5C2 POLR3C NUDT21 CHTOP SCAMP3 FAM50A NDUFS1 NFYC LSM14B PHGDH NT5E RPL24 STRN C8orf33 PRKDC APRT PUS7 LGALS1 RPL32 PSMD12 HYOU1 UPF1 ZSCAN18 GMPS MRPS34 LARP4B PSME3 CAPRIN1 TOMM6 ESRP1 SUGP2 ATP5PD PRPF38B HMG20A DYNC1I2 TRIP6 DAG1 ATP6V0A1 MTX1 MRPS15 IMP3 RBM3 USP36 RPS23 LSM4 NAA35 RRP1 PARN PSAP AIMP2 ADH5 GMEB2 RPS8 EIF4A3 PAIP2 ATRX PREB DHTKD1 HSPA8 SCAMP1 HPRT1 TNPO3 ARFIP1 CLASP2 REEP5 SRSF3 FUBP3 RALBP1 MASTL RPL15 CRYZ PPA2 CMC1 EIF5 GTF2I CUTA PRKAR1B PABPC4 RANBP1 PGAM1 TTI2 NUCB1 RCC2 NAP1L1 TRMT61A TCEAL4 HSD17B4 SOD1 MPST SSH3 VIM ARCN1 VPS35 USP5 HOOK3 HIBADH NKRF UFD1 OSBPL9 HDGFL2 DDX24 PPP1R10 MYO1B PAWR NUDT9 CD2BP2 EML2 ANKRD50 AK4 ILF3 AMFR RPE PRMT7 PARVA SMARCC1 THRAP3 PRUNE1 SDHA PLOD2 XRCC5 IDH3A AIFM1 CPNE3 IPO7 SULT2B1 BUB1B ACAT2 RPL11 MAP7 SCRIB STAMBP PPP1R12C RPS9 PACS1 FTSJ3 NTPCR MYG1 RBM8A PSMA5 RPS18 ARHGEF2 STX10 CDH3 SNX1 PUM1 COPS9 EEF1G UQCRC1 CHAF1B F11R PDCD11 MSN NT5DC1 NCDN NLRP2 EPRS1 HMGB3 ENAH NUCLEOLIN PSMB2 DNAJC8 SMARCC2 COX5A IGF2R RRP1B DNPH1 MRPL58 PSMC4 MRPL39 PBK SSBP1 SHROOM3 DUT JUP PLPBP VRK1 HAGH CAVIN1 SF3B3 CCDC137 PPP2R5E TBC1D4 UBA3 TONSL BLVRB OGFR PLEC OGDH RPL28 EMG1 MRPL46 MRPS14 AHCYL2 NOL10 AMBRA1 CYB5R3 GSDMD RBM28 CCAR2 NCAPH OTUD5 TRIM28 SPINT1 MRI1 NAE1 KIFC1 ERP44 CPD EXOC4 DDB1 PMVK NDUFB10 TECR ME1 PPP6C AFDN CD109 LUC7L3 CTPS1 PGM3 NOM1 ARPC1B ILK XPO5 FDX1 ECSIT SLC16A1 PMM2 SDCBP PRP4K RPS11 PLS1 DNAJC2 NPM3 CHAMP1 TST ANXA5 PPP1R14B MCMBP BZW1 EIF4G1 PACSIN2 CNP PFAS GINS2 YWHAB CPSF2 MTA2 RBM6 SZRD1 SF3A3 LBR RDH11 NOP16 HIBCH MT-ATP8 AAR2 AKT1S1 SAMD1 KPNB1 EIF3K CEP131 SCRN2 HADH CFL1 DKC1 ELOVL1 LAMC1 RACGAP1 DYNC1H1 KIF21A HIGD1A SORD OCRL UQCC2 NAT10 ANKFY1 UCHL5 AAMP SAFB2 PCM1 VARS1 NDUFA7 KIF5B H4C1 FLNA VTA1 ATG3 AGFG1 PPM1G METTL13 EHMT2 SEC63 RPL23A COPA LIMA1 SEC16A API5 COX6C HMOX1 NSDHL PTCD3 SF1 HDHD2 PSME2 GABARAPL2 AGRN LAD1 MTHFD1 DNAJC3 RIPK1 GTF2E2 KNOP1 SNRNP70 ACOT1 SMC1A CLSPN PTGES3 EIF3G RCN1 ARL6IP5 ACACA RNF113A EHBP1L1 CDC42BPB CPSF7 RPS6 CYTH1 GSN COA7 AKAP9 MME FAM91A1 ADPRS PRPF4 MDH2 NCAPD3 NRGN POP7 MEA1 P4HA1 LUZP1 U2AF2 LSS OARD1 SYAP1 ATP6V1D DCTN2 CS RABGEF1 NDUFA5 CD44 MAK16 DKK1 ANKRD27 BPHL TMOD3 PANK4 UBE2I SF3A2 MATR3 ARFIP2 PRKCSH SLC12A2 PLS3 BAG5 HMGN4 DSP PPIA TPP2 QRSL1 GET3 WDR55 DDX18 RABEP1 EEF2 LONP1 BAIAP2 TXNDC17 CORO1C SNU13 UBA6 STOM POLR1G RFC3 HDGF GEMIN4 LGALS3 SLC25A11 CALCOCO2 ZNF326 TAX1BP1 GOLGA3 MYH10 WDR18 ROCK1 AP2M1 ALYREF SACK1B TOM1 KIF1C PPFIA1 NACA LSM14A TTLL12 IARS2 ARHGEF16 ANXA3 RPL35 GOLGA4 SRPK1 DIP2B ECH1 FARP1 DHX15 EXOSC6 CCAR1 PYGB TRIR HS1BP3 H2BC17 RRP15 FERMT2 STIM1 CDKN2A NFS1 DDX10 METTL15 TPMT IDE DENND4C S100A6 SLAIN2 P2RX4 INF2 MRPL34 IMMT SLC3A2 RPL6 PPM1B SNRPD3 CCT4 PALS1 LDLR RIMOC1 MCM7 RAB5A GNPNAT1 TP53 SEPHS1 CSTB ARAP1 KRI1 NUMB PDLIM5 NOAZFP RNMT TYK2 YWHAH HAX1 ATXN2 RNF20 TRIO FXR1 P4HB CD2AP PHF3 RANBP9 ITPA NUP214 EPB41L1 UAP1 GOT1 GPT2 KIF23 NFKB1 PDLIM7 DCAF8 DNAJC7 CLTA CPSF3 KIAA1143 YTHDF3 PDCD6IP GLMN PPP6R3 GMDS RTRAF TBC1D9B ACTB IGBP1 ADO ANKRD17 C5orf22 NIF3L1 ANXA11 CCT7 KATNA1 NIT2 SNRPF RCN2 AQR PSMC3 TDP2 PCBP1 IRF2BP1 DDX19A RPN2 GCN1 PLAUR WDR59 RBM34 RPL8 IARS1 EML4 DDX27 HNRNPH3 SYF2 SLC2A1 GLO1 H1-1 CENPV VDAC2 DTYMK LACTB NLN VPS28 LRRC59 COL9A2 LIG1 SCOC TBCB CSNK1A1 DSTN NOP2 RIOK1 FHIP1B KMO PSMC5 PTGR1 RBM14 PRRC1 ATP1A1 CEP170B CIAPIN1 CHMP4B SURF6 TUBB4B MACROH2A2 PHB1 TUBB4A PFN2 SUB1 STUB1 FBXO2 FXR2 HEBP1 EGFR DDX23 ECHS1 SLC38A2 CALR ARMC6 PSMD3 HNRNPA0 RBM47 COPS2 TBCC NPLOC4 TKT GANAB YARS1 RBM33 RANBP2 PRPS2 RBM5 MACF1 EFHD1 NDUFS5 DPH1 DDX5 HNRNPA2B1 DDAH1 AATF AK2 SH3GLB2 PLXNA1 TRAFD1 GDI1 NAA30 KIF2C SRSF5 ARHGEF1 EIF3H NUDCD2 PARP10 ASPSCR1 SNX6 SLC39A14 PNP EIPR1 YIPF3 TBL1XR1 SMS TPT1 CBX3 CSTF2 TIMM9 PHAX PPP1R11 ACAT1 HSPA13 BZW2 LAS1L NOB1 PPP4C INIP TUBB DLGAP5 DNAJC13 ELOA EMC2 TUT1 RPS2 RPS27A SRSF6 TIMM13 AP1M2 RPL14 RUVBL1 DNAJC17 FHL3 HDAC2 THUMPD3 RPS16 CLTC CCDC6 KHSRP OXCT1 PKM SUGT1 PLXNB2 MPLKIP XAGE2 RTF2 MTHFD1L SLC4A2 VAPB SHMT2 EIF4G2 PRPF3 G3BP1 SNTB1 PPP4R1 FLNB RPF2 DDX56 GTF3C5 OSBP H2AX CBS RPL30 GTF2F1 AIMP1 HSP90AB1 COL12A1 GNB1 RPAP3 POLR2C NUMA1 AHSA1 GYG1 TUBB6 PAPSS1 SNRPC ABCF1 DDX39B ISOC2 DDA1 SNX2 GSK3B PDHB MTMR12 U2SURP CTPS2 TPRN GUK1 CCT8 NDUFB7 TXNRD1 DDX47 NCOA5 IPO5 ZFYVE19 CDC42 SERPINH1 NIFK ARHGAP29 PURB SSR3 GON7 HMGCS1 REPS2 PKP2 ANKRD39 PGRMC1 TAGLN2 PUF60 EIF3J LASP1 EIF4E RRM1 DPP3 SCP2 NUP43 CDC5L CAST VCP TRIP11 TIMM10 IMPA2 PSME4 NOP56 CCDC47 HOOK1 SARNP MCM5 USP9X SEC31A CCT3 PLAA BKGD RPL29 KRT6B ATAD2 CTNNB1 PCMT1 IQGAP3 SRRM2 EHD4 NDUFA8 BUD13 ZFR PCBP2 CTTN FTO RALA RPL36AL OSBPL3 HADHB DBR1 EPS8L1 ARID1B MYO1C TAF8 PA2G4 CRELD2 HTT ESPL1 NUP88 RPL9 POLR1C CNOT9 CPNE2 BCKDHB NUP98 ALDH7A1 AHCY PFKL PSMG1 SRSF11 ALDH1A3 GCFC2 AFG3L2 S100A10 AP2A1 STK3 EFTUD2 BAX DHFR IMPDH2 CDC20 SRRT DPH2 NISCH MARCKSL1 MFAP1 PI4K2B DOCK7 PDAP1 STBD1 STAU2 RPS25 DCAF1 ACOX1 UQCRB CSTF2T NCAPD2 POLR2H TCOF1 FLOT2 NAA10 NFIC FARSB PABPN1 SRXN1 GRIPAP1 UTP14A CALD1 ATXN10 GADD45GIP1 LEMD2 PCYT2 RRS1 SHARPIN MTAP SLC1A5 GTPBP4 PSME1 SEH1L ETHE1 NARS1 ACLY S100A9 KDM4A PPP1R13L GOLGB1 JPT1 HECTD1 LIMD1 NOC2L TACC1 SRSF4 TXNL1 CDC42BPG H1-0 CYRIB ACBD3 KPNA4 REL KDM1A PLCB3 PPA1 RAE1 ANXA4 NRDC FBL ANXA1 CFL2 COPS4 RPL13 BABAM1 TMPO SH3GLB1 PTPN2 FHL2 AMIGO2 BUD31 CDC37 CKAP5 SCYL1 PNPT1 TPI1 USP14 H1-10 PUS1 GEMIN5 HSP90AA1 BTF3 RIOX1 MAPK14 RUVBL2 CPNE1 LAP3 MRPS7 DLAT MTMR14 PMPCA ATP5ME ZNF207 RAB11FIP1 CLIP1 GPI PSMF1 DPY30 ALDOC STAT1 PITRM1 NONO NXN ATL2 YTHDC1 MAT2B EFHD2 PTRH2 WDR70 PTK7 TASOR GNE TP53RK MAD1L1 NUP93 MRTO4 FUS SNX8 RTF1 DBNL SRPRA KARS1 S100A13 UBE4B MORC3 DARS1 PSMB4 ACO2 GATD3 ELOC NDUFA13 PPM1A CTSZ CCT5 FDXR ACOT7 EP300 ETF1 SYNCRIP WDR12 UHRF1 DLD CIP2A CWC15 PRPF8 DLG1 WDR46 APLP2 RBX1 RCOR1 GPATCH4 AHNAK DDX1 VASP UBR4 PDP1 PHB2 CBLL1 DRAP1 PMPCB LTA4H RPL36 EPHB4 IDH3B UGP2 NBAS AP1G2 DDRGK1 PGD TRIP13 FRYL SFPQ TCERG1 HSDL2 LMNA MYLK RPL18 MSH6 RPL7L1 MED10 NDUFB4 GNB4 RAB18 SRSF2 EDC4 STAU1 HBS1L KIF20A FLOT1 MNAT1 CASP3 RABEP2 WAC DHRS1 PGK1 LAMTOR1 ARHGEF7 DEK NCEH1 EIF3A RP9 ZNF593 RNPEP ACP1 EIF2S1 HSD17B10 NME7 SEC24C ADSL CCNA2 COA4 RBBP7 MEAK7 DAZAP1 CIAO2B SVIP TSC22D4 CCT6A PRPF31 ACTN4 LIMCH1 TIMM10B PDHX PSMA2 ATG16L1 DNMT1 RPS26 SLTM PURA UBA2 VPS26A RBBP4 THOC3 SNX12 CDK2 EZR GLOD4 RPS4X COG3 ACYP1 TPD52 NOSIP UNC45A CEP43 PDIA4 USF2 RPS6KA3 IK PTBP1 UBE3A PYCR1 RPL37 ANKZF1 MRPL12 ZW10 SEC23B SRP19 ACSS2 MCRIP1 MDH1 XPNPEP1 PSMB6 ATP5PF NUP54 SUPT5H HSPA14 P4HA2 TRMT112 RPL37A ARPC2 TPM4 POLE3 ATP5PO CMTR1 AHNAK2 FKBP2 SKIC3 FOXK1 VAMP8 BIRC6 DDAH2 MRPL43 USO1 PPIB XPOT GGPS1 CRIP2 PPID RBM22 CAD SKA3 WDR36 AP2B1 CLPP KIRREL1 SRM BID RPL31 NCKIPSD DHX30 POLD2 MBNL1 GPHN LRRFIP2 LRIG1 PIN1 PSMD2 PHLDA2 TTK PLIN2 PRKRA UGGT1 YBX3 ATP2C1 POP1 THOC5 RBM42 CMC4 RAB10 ZC3H4 CUX1 EPS15L1 C12orf57 WDR77 THUMPD1 NAPG CRIM1 ILF2 MYO5C GDI2 SLC44A2 UCK1 EIF5B LUC7L2 HK1 EPB41L2 PDXK EMD NUP85 BCAR1 TCP1 PDIA6 EIF3F UQCRC2 RSL24D1 DBN1 C11orf98 EXOSC7
